Paper: PMC11554359
Gene lists read by software from the paper's tables and supplementary files (Rummagene). Names were converted to human gene symbols, whatever the organism studied; row order is not kept.

Column: 2359-4292-aem-68-e240074.nxml-Table_1-Biomarker
Genes (6): IL10 HMGB1 IL6 GFAP IL17A NLRP3
